Gene lists read by software from the paper's tables and supplementary files (Rummagene). Names were converted to human gene symbols, whatever the organism studied; row order is not kept.

Genes (9): DLAT, DLD, FDX1, GLS, LIAS, LIPT1, MTF1, PDHA1, PDHB
Column: medi-103-e40132-s001.pdf-1-Gene

Paper: PMC11495725
